Paper: PMC11472750
Source: Rummagene, which extracts columns of genes from supplementary tables. Genes are given as human symbols even where the study used another organism, and not in the table's order.

Column: table_s1_bbae503.xls-S1-Unnamed_6
Genes (15): PRPF40A, AP4M1, TRIM2, SLC38A1, ZNF532, CNOT2, NDUFS1, PHC3, SKIC3, NPEPPS, PRKCB, PTEN, NALCN, KMT2E, TP53BP1
